Paper: PMC6372619 (part 1 of 5)
Source: Rummagene, which extracts columns of genes from supplementary tables. Genes are given as human symbols even where the study used another organism, and not in the table's order.

Column: 41598_2019_38528_MOESM2_ESM.xlsx-Gene_List_forGO-P1V
Caption: Supplementary Dataset For Figure 2
Genes (114): AARS1 ALAS1 AMOTL2 ANKRD11 ARHGEF2 ASNS ASS1 ATF3 ATP2C2 ATXN1 CALCOCO2 CARS1 CASP3 CBS CBX4 CD55 CDC42EP1 CEBPB CEBPG CGA CHAC1 CLGN CLIC4 CSRNP2 DDIT3 DDIT4 DNMBP DUSP12 EGLN3 EGR3 EIF1 EIF2S2 EIF4EBP1 EIF5 ENPP1 FUT1 GABPB1 GADD45A GDF15 GOT1 GRB10 GTPBP2 HERPUD1 HMOX1 HRK HSPA13 IARS1 ID1 IER3 IFRD1 INHBE KBTBD4 KCTD15 KDM4A KIF21B LARP6 LHFPL2 LMO4 LONP1 LRRC8D MAP1B MAP1LC3B MEX3C MID1IP1 MKKS MKNK2 MOCOS MT1F MTHFD2 NAP1L2 NFIL3 NUPR1 PCK2 PEX11A PHGDH PMAIP1 PPM1E PROSER1 PRSS8 PSPH PYCR1 RBM12 RHOB RIOX2 RNF125 RNF41 S100P SHMT2 SLC16A6 SLC1A4 SLC1A5 SLC25A36 SLC31A1 SLC39A14 SLC3A2 SLC7A1 SLC7A11 SLC7A5 SOS1 TARS1 TES TMEM267 TMEM268 TRIB3 TSC22D3 ULK1 VEGFA VLDLR WARS1 XPOT YARS1 ZCCHC8 ZFAND1 ZFP69B

Column: 41598_2019_38528_MOESM2_ESM.xlsx-Gene_List_forGO-P2V
Caption: Supplementary Dataset For Figure 2
Genes (116): ABHD2 ABHD4 AKR1C3 AMD1 ANKRA2 ATF3 ATG13 ATG2B ATXN3 BBS4 BET1 BIK BMERB1 BNIP3L BSDC1 BTG1 CALCOCO1 CALHM2 CBLB CCDC28A CCDC86 CCNG2 CD55 CDC25C CDK19 CEP76 CHMP1B COQ8A CRBN CRIPT CTDSP2 CYTH2 DEPTOR DET1 DNAJC12 EAPP FAM174B FLRT3 GARRE1 GDF15 GLUL GPR137B GPRC5A GRB7 HBP1 HECA HSD17B11 HSPA6 HSPBAP1 ING4 INPP5K IRS2 KDM3A KHNYN KIFAP3 KIZ KLHDC2 KLHL24 LZTFL1 MAFF MAK16 MAP1LC3B MARF1 MICALL2 MINDY1 MNT MXD3 MXI1 MYC NDRG1 NOP2 P2RY2 PA2G4 PAK1IP1 PBX1 PCMTD2 PHLDA2 PIK3CA PINK1 PNRC1 PPOX PPRC1 PSEN1 RAB40B RB1CC1 REPS2 RETREG2 RETREG3 RNF44 RPS6KA5 RRP15 RTN2 RWDD2A SLC16A6 SLC29A3 SLC38A2 SMPDL3A SOX9 SPSB3 STON1 SULT2B1 SYF2 TBC1D15 TFDP2 TGIF1 UBE2H ULK1 UTP20 VIPAS39 WDR19 WDR48 WIPI1 WIPI2 YPEL1 YPEL5 ZNF277

Column: 41598_2019_38528_MOESM2_ESM.xlsx-Gene_List_forGO-P3V
Caption: Supplementary Dataset For Figure 2
Genes (112): ADM ARC ATF3 ATF7IP2 BCL3 BHLHE40 BRD2 CCNL1 CD83 CGA CLK1 DDIT3 DHRS2 DLX2 DNAH3 DNAJB1 DNAJB9 DUSP1 DUSP10 DUSP5 EFNA1 EGR1 EGR2 EGR3 EGR4 ELF3 ETS2 FOS FOSB FOSL1 GADD45A GADD45B GEM H1-2 H2AC11 H2AC17 H2AC8 H2AJ H2BC12 H2BC17 H2BC21 H2BC5 H2BC9 H3C2 H3C4 H4C5 H4C8 HBEGF HERPUD1 HES1 HMOX1 HSPA1A HSPA1B HSPA2 HSPA5 HSPA6 ICAM1 ID1 ID2 IER2 IER5 IKZF5 ING3 IRF1 IRS2 ITPKC JUN JUNB KLF10 KLF2 KLF4 KLF6 MAFB MAFF MYC NFIL3 NFKBIA NR1H4 NR4A1 NR4A2 NR4A3 NUAK2 OASL PELI1 PMAIP1 PPP1R15A RCAN1 REL RGS16 RGS2 RHOB RND1 RSRC2 RSRP1 SAT1 SERPINA3 SGK1 SKIL SNAI1 SPRY4 TENT5C TEX14 TIPARP TNF TNFAIP3 TRIB1 TUFT1 TXNIP WDR47 ZBTB10 ZFP36 ZNF10

Column: 41598_2019_38528_MOESM2_ESM.xlsx-Gene_List_forGO-P4V
Caption: Supplementary Dataset For Figure 2
Genes (118): ABAT ACKR3 AGR2 AKR1B1 ANXA1 ANXA9 APPBP2 ATP1B1 BAG3 BAMBI BCAS3 BCL2A1 CA12 CAMK2N1 CDC42EP3 CDC50B CDH1 CELSR2 CEP15 CLDN3 CLIC3 CPNE3 CRABP2 CRIP2 CTNNA1 CTSC CXCL8 DKK1 DPYD DSP EEF1A2 EMP2 EMP3 EPB41L3 EPCAM FOXA1 FUT8 FXYD5 G6PD GATA3 GCH1 GSTM3 H4C3 HDGFL3 HLA-B HSD17B12 HSPA1A HSPB8 ID1 IGF2BP3 INHBB INPP4B IRS1 ISOC1 KRT19 KRT81 LDHB LDOC1 LOXL1 LPXN LSR LTBP3 LXN MEST MGP MGST3 MREG MRTFB MSN MYO5C NCOA3 NET1 NHERF1 NPY1R NQO1 NRAS NRN1 OSR2 PDGFC PIR PLK2 PLS3 PMEPA1 PNMA1 PPM1D PRDX2 PRSS23 PSMD6 PTPRK RAB25 RAD51C RGS2 RHOBTB3 RND3 RPS6KB1 S100A14 S100A8 SERPINB2 SFN SLC16A3 SPINT2 SRGN SULT1A1 TAX1BP3 TCEAL4 TFF1 TPBG TPD52L1 TRIM37 TRPS1 TSPAN13 TSPYL5 TTC39A TUBB2A TUBD1 UGDH VIM VMP1

Column: 41598_2019_38528_MOESM2_ESM.xlsx-Gene_List_forGO-P5V
Caption: Supplementary Dataset For Figure 2
Genes (116): ADM ADO AFF4 AGGF1 AMOTL2 ANKRD46 ANKRD49 ARMCX1 ASB13 ATG101 AVPI1 BRMS1 CANT1 CCN1 CDKN2C CNPY2 COG2 CSK DNAAF2 DNAJA3 DUSP4 EDN1 EIF2B3 EIF5 FADD FANCF FBXO9 FBXW2 FICD GEMIN4 GEMIN6 GLRX2 GOLGA5 GTF2E1 HOXC13 HPS6 HSF2 ID1 ID2 IDH1 IFRD1 INTS5 IP6K2 JRKL KRCC1 LCMT2 MAFF METTL13 MIEF1 MKKS MLYCD MOK MORC2 MREG MYC NELFE OVOL1 OVOL2 OXSM PAAF1 PALB2 PDCD2 PDCD5 PDP1 PDSS1 PELO PIK3R1 PNRC1 POGK POLI POU2F1 PPP1R3D PRDM4 PRR3 RDH14 RIOX1 RIOX2 RPP40 RPUSD2 RRS1 SACS SAMM50 SCO2 SKIL SLC19A2 SLC25A28 SLC37A4 SP1 STARD7 STN1 TBC1D30 TBCCD1 TFB1M TMEM187 TNFRSF21 TRIB1 TRIM27 TRMT2B TSEN2 TTC4 TXNIP URB2 WDR3 WDR5B WDR74 XBP1 ZBED8 ZBTB24 ZC3H4 ZNF23 ZNF239 ZNF335 ZNF44 ZNF586 ZNF7 ZNF816

Column: 41598_2019_38528_MOESM2_ESM.xlsx-Gene_List_forGO-P6V
Caption: Supplementary Dataset For Figure 2
Genes (116): AKAP12 AP4M1 ARHGEF3 ASF1B ATAD2 ATF3 BARD1 BLM BRCA1 BRINP3 BRIP1 CA2 CASP8AP2 CCDC15 CCNE1 CCNE2 CDC45 CDC6 CDC7 CDT1 CENPQ CENPU CHAF1A CHAF1B CHEK1 CLDN4 CYP1A1 CYP26A1 DDIT4 DDX11 DNA2 DSN1 DTL E2F8 ENC1 EPHA4 ERCC6L EXO1 EXOSC9 FANCL FBXO5 FEN1 FIRRM FPGT GINS1 GINS2 GMNN GPR19 GPR87 H2AJ H2BC21 HSPA2 IER3 IL17RB ITPKC KIF15 KNTC1 LHX2 MAFB MCM10 MCM2 MCM3 MCM4 MCM5 MCM6 MCMBP MMD MSH6 MTRF1 MYB NEMP1 NPAT ORC1 PAQR4 PIK3R3 PLEKHO1 PMS1 POLA2 POLD3 POLE2 PRIM1 PSMC3IP PYCR3 PYY RAD51 RAD51AP1 RAD54B RAD54L RFC4 RFC5 RFWD3 RMI1 RRM2 RWDD2A SDAD1 SLBP SLC6A14 SLC7A11 SOX9 STAG3 SUPT3H TAF5 TCEA2 TEDC2 TIMM8A TIPIN TLCD3A TOPBP1 UBR7 UNG WDHD1 WDR76 ZBED8 ZMAT3 ZNF143 ZNF165

Column: 41598_2019_38528_MOESM2_ESM.xlsx-Gene_List_forGO-P7V
Caption: Supplementary Dataset For Figure 2
Genes (116): ABHD2 ADCY9 ADGRL2 ALDH1A3 AMIGO2 ARHGAP12 ASB13 BCL2L11 BCL6 BRINP3 CA12 CCN5 CELSR2 CLDN9 CRAT CUEDC1 CXCL12 CYP1A1 DKK1 DNMBP EEIG1 EFEMP1 EFNA1 EGR3 ELF1 EMP2 ENC1 EPHA4 FHL2 FLNB FOXC1 GAB2 GADD45B GHR GJA1 GPR37 GRAMD2B ID1 ID3 IER2 IGFBP4 IL17RB IRF7 ITGA2 JAK1 JAK2 KDM4B KIAA0513 KLF10 KRT15 KYNU LAMA3 LIMA1 LRIG1 MAFF MAMLD1 MAP4K3 MSMB MYB MYBL1 NAB2 NAV2 NET1 NMRK1 NPC1 NPY1R NPY5R NUAK1 OLFM1 OPN3 OSTF1 OVOL2 P2RY6 PDCD4 PGR PMAIP1 PODXL PPL PRSS23 PRSS8 PSTPIP2 PTGES RAB27B RAPGEFL1 RCL1 RET RPRM SEMA3B SGK1 SGK3 SIAH2 SLC22A5 SLC24A3 SLC26A2 SLC3A2 SLC6A14 SLC7A5 SMAD7 SMOX SNX24 SOCS2 SOX3 SSBP2 SVIL SYBU TAOK3 TFAP2C TFPI TGFB2 TIAM1 TIPARP TMPRSS3 TNS3 TST VAV3 ZNF467

Column: 41598_2019_38528_MOESM2_ESM.xlsx-Gene_List_forGO-P8V
Caption: Supplementary Dataset For Figure 2
Genes (113): AACS ABCC5 ABCG1 ACACA ACAT2 ACLY ACSL1 ALDOC ARTN BHLHE40 C3 CCNG2 CCSER2 CDKN1A CLCN6 CLIC3 CYB5B CYP51A1 DDIT4 DHCR24 DHCR7 DIP2C DPYSL2 DUSP4 DVL2 EBP EGR1 EGR3 ELOVL4 ELOVL6 ERG28 EYA2 FADS1 FAM117A FBXL12 FDFT1 FDPS FOSL1 FOXO3 GGPS1 GNE GRAMD2B HMGCR HMGCS1 HS1BP3 HSD17B12 HSPA6 ID1 ID2 IDH1 IDI1 IL21R INSIG1 JAKMIP2 JUND KLF11 KLF6 LDLR LPIN1 LRP8 LSS ME1 MICB MID1IP1 MSMO1 MVD MVK NEU1 NINL NPC1 NPC2 NSDHL PANK3 PCYT2 PGP PLA2G3 POLM QPRT RAB26 RAB32 RAB5B RDH11 RHOB RHOF RRAGC SC5D SCD SCML1 SCNN1A SFN SLC25A1 SLC25A36 SLC29A2 SLC2A6 SLCO4C1 SQLE SREBF1 SREBF2 STIL STXBP1 TBC1D17 TM7SF2 TMEM135 TMEM41B TMEM97 TNFSF9 TRIB3 TRIM2 TSC22D3 UPP1 WBP2 WIPI1 ZNF165

Column: 41598_2019_38528_MOESM2_ESM.xlsx-Gene_List_forGO-P9V
Caption: Supplementary Dataset For Figure 2
Genes (116): ACAP2 ACTL6A ADAM9 AGL ANP32E ANXA3 AP5M1 APOBEC3B ARL5A ARL6IP1 ATP5F1E ATP5PF C11orf58 C17orf75 C1D CBX3 CCDC59 CCT6A CDKN1B CETN3 CHMP5 CNIH1 COMMD8 CPOX CTNNB1 CYP51A1 DBR1 DCK DCPH1 DENR DHX29 DTWD1 ECT2 EIF3M FANCL FRG1 FUBP3 GALNT7 GCA HIGD1A HMGB2 HMGN3 HSPA6 HSPE1 IBTK IFT57 ISOC1 KLF10 KPNA2 KRAS KTN1 LACTB2 LRRC40 LSM5 LYPLA1 MAD2L1 MAGOHB MANEA MANSC1 MEX3C MICU2 MPC2 MRPL13 MRPL19 MRPL3 MRPL44 MTERF3 MYL12A MYL12B NAA50 NCKAP1 NDUFA5 NDUFAF4 NEK4 NIPSNAP2 PABPC3 PCMTD2 PHLDA2 PLS3 POLR2K PRELID3B PRMT3 R3HDM2 RAB7A RALA RAP1A RBM3 RNF11 SACM1L SHCBP1 SHTN1 SLC25A13 SLC25A24 SRP9 STK26 STXBP3 SUCLA2 SUMO1 TAF11 TBPL1 TDP2 THOC7 TMA16 TMBIM4 TMEM123 TPT1 TSNAX TSPYL1 TTF2 UBA2 UBQLN2 USP8 VPS4B YTHDF3 ZC3H11A ZNF217

Column: 41598_2019_38528_MOESM2_ESM.xlsx-Gene_List_forGO-P10V
Caption: Supplementary Dataset For Figure 2
Genes (108): ABCC2 ADCY8 AKAP4 AKAP5 AKR1C4 ANP32D ANPEP ARHGAP28 AZGP1 BRINP1 CASP4 CC2D1A CCL15 CCL2 CCL5 CDADC1 CDH5 CPN2 CST4 DMP1 DNAAF11 DNM1 DRC3 DSPP ELOA2 F2RL2 FABP1 FKBP5 FLT4 GYPC H2AC17 H3C2 HIPK2 HOXD10 HOXD12 HP HSPA6 IBSP IFI16 IFT74 IL37 KCNV2 KRT14 LAMB4 LILRB2 LILRB4 LILRB5 LLGL1 LSAMP MBTD1 MINDY2 MNDA MYL9 MYO3A NEUROG1 NEUROG2 NOL10 OPRPN PBOV1 PCDH11Y PDAP1 PDE6C PDK1 PLA2G2F PLCE1 POLH PPP1R1A PPP1R2C PRB1 PRB4 RAB27B RCAN3 RNASE2 RPGR SAMD9 SCG3 SEMA6A SERHL2 SIX3 SLC6A1 SLITRK5 SMR3A SNAPC5 SP100 SPAG8 SPATA1 SSX1 STAT4 STMN3 TIGD6 TNP2 TPM2 UGT2B17 XYLB ZMYM6 ZNF155 ZNF214 ZNF222 ZNF257 ZNF304 ZNF385D ZNF407 ZNF415 ZNF442 ZNF675 ZNF749 ZNF81 ZXDB

Column: 41598_2019_38528_MOESM2_ESM.xlsx-Gene_List_forGO-P11V
Caption: Supplementary Dataset For Figure 2
Genes (115): ABCG1 ADGRA3 ADM AGAP1 AGPAT5 AMD1 AMOT AMOTL2 APOBEC3B ARB2A ARID5B ASB13 ATF3 B4GAT1 BCOR BICD2 BNIP1 C2CD2 C3orf52 CAMTA1 CCP110 CERK CROT DDIT3 DDX3X DEXI DLG1 DNAJA1 EFNA4 EGR1 EIF4EBP2 EPHA2 FAM169A FAM20B FASTKD1 FASTKD5 FLRT3 FOS GADD45A GPBP1L1 GPR137B GRHL2 H1-2 H2BC17 H2BC21 H3C4 H3C8 HILPDA HSPA1A HSPA1B HSPA8 IMP3 INHBE INPP5A JRKL KLF10 LPCAT1 LTB MAP3K14 MAPKAP1 MAST4 MAT2A MEGF9 MPRIP MYBL1 NETO2 NT5DC2 NUAK2 NUP62 OPN3 ORAI3 OSGIN1 P2RY6 PHTF1 PJA2 PKIA PPP1R10 PRMT2 RAB40B RBM38 RGS16 RIOK2 RNF38 SERTAD2 SLC16A6 SLC7A11 SLC9A2 SNAPC1 SOS1 SREBF1 STK17B TFDP1 TFRC TSEN2 TUFT1 TXNIP UBE4B UBL3 UNC119B UNKL URI1 USP46 WDR5B YWHAH ZC3HAV1 ZKSCAN4 ZMAT3 ZNF184 ZNF329 ZNF408 ZNF44 ZNF451 ZNF571 ZNF654 ZNF79

Column: 41598_2019_38528_MOESM2_ESM.xlsx-Gene_List_forGO-P12V
Caption: Supplementary Dataset For Figure 2
Genes (110): ADGB AFDN ALPP ANKS1B APOB APOBEC3G APOC3 ASPN ATAD3A BEND5 C5AR1 CACNB4 CALY CAVIN3 CCDC40 CCDC70 CCKAR CCL14 CD33 CDH13 CEACAM21 CLCN5 CLEC3B CLK3 CMKLR2 CPN2 CUX2 CWH43 CYP2A13 DLG2 DUSP21 EAF2 EBF2 EN1 EPB42 EPS8L3 FAM149A FBN2 FEZF2 FGF8 GABRA3 GALNT8 GDF10 GFI1 GRIP1 HGFAC HOXB8 HOXD10 HSPA6 IFNA1 IGSF6 IL2 IL23A JUN KCNE4 KCNJ13 KCNK3 KCNQ4 KIR2DL4 KMT2D LECT2 LEP LGALS9 LY6G6D MEOX2 MFSD11 MS4A4A MSTN MYH1 MYL5 MYL7 NLGN1 NPC1L1 NTRK1 OSM OTUD4 P4HA1 PALMD PCDH11Y PCDHGA1 PDE7B PDGFRA PITPNM3 PPP1R3A PRG4 PRR16 PSTPIP1 PVALB RASSF9 RERGL RORB SCEL SCN1A SCN7A SEMA3A SERHL2 SIGLEC8 SLC30A3 SSX5 ST8SIA1 STAP1 TAGLN TBC1D2B TBR1 TLX3 TMEM140 TRPC7 TSBP1 UTF1 VSNL1

Column: 41598_2019_38528_MOESM2_ESM.xlsx-Gene_List_forGO-P13V
Caption: Supplementary Dataset For Figure 2
Genes (118): ABCC3 ADORA2B AHR AKR1C2 ALDH1A3 ANXA1 APBB2 ARHGAP29 BCL6 BHLHE40 BIK BMP7 BTG1 C2CD2 CA2 CALHM2 CCND1 CGA CLDN1 CRISPLD2 CXCL12 CYP1A1 CYP2J2 DDIT4 DEPTOR DNMBP DUSP4 DUSP5 EFNA1 EGR1 EGR3 ENC1 EPAS1 EPHA2 ETV5 F2RL1 FAM174B FJX1 FOSL1 GAREM1 GATA6 GDF15 GHR GPRC5A GRAMD2B HDAC4 HILPDA HOXC13 HSPA6 ID1 IER5 IFIH1 IGFBP3 INPP4B ITGA2 KLF5 KLF6 LIF LRP8 MAFB MAFF MAFG MAP2K6 MERTK MPPED2 MYO1E NAV2 NEDD9 PDCD4 PEX11A PFKFB3 PGCKA1 PHF2 PHLDA1 PI4K2A PKIA PLEK2 PLK2 PMEPA1 PRKCH PTK6 PTPRE R3HCC1L RASGRP1 RGS16 RGS2 RHOC RIPK4 RND3 RPS6KA5 RUNDC3B SCHIP1 SELENBP1 SH2D3A SIDT1 SMAD3 SNAI2 SOCS2 SOS1 SOWAHC SPRED2 SPRY4 ST3GAL1 STARD13 SULF1 SYBU TBC1D8 TFPI TIAM1 TNFAIP8 TNFRSF21 TNS3 TRIB1 TRIB3 VDR ZFP36L2 ZFTA ZNF217

Column: 41598_2019_38528_MOESM2_ESM.xlsx-Gene_List_forGO-P14V
Caption: Supplementary Dataset For Figure 2
Genes (116): AGR2 ANG ARCN1 ARFGAP3 ARL1 ARMCX1 ARMCX2 ARMCX3 BET1 CADPS2 CALU CDC6 CDK2AP2 CHPF CKAP4 COPG1 CREB3L2 CRELD2 DERL2 DNAJB9 DNAJC10 DNAJC12 DNAJC3 EAF2 EDEM1 EDEM2 EDEM3 EIF2AK3 ENTPD7 FICD FKBP11 FKBP14 FKBP2 FNDC3A FNDC3B FTSJ1 GFPT1 GLRX GMPPA GMPPB GOLPH3L GOLT1B GORASP2 HERPUD1 HMOX1 HSP90B1 HSPA13 HSPA5 HYOU1 ISG20 KDELR2 KDELR3 KIZ LIPA LZTFL1 MAGEH1 MANF MCFD2 MGAT2 MIS12 MOGS MYDGF NUCB2 PDGFRL PDIA4 PDIA5 PGM3 PJA2 POPDC3 PREB PRRC1 PRSS16 RABAC1 RNASE4 RRBP1 RWDD2A SDF2L1 SEC16A SEC23B SEC24A SEC24D SEC31A SEC61A1 SERP1 SHCBP1 SLC1A4 SLC2A10 SLC33A1 SLC38A10 SLC39A7 SRP19 SRPRB SSR1 SSR2 SSR3 ST6GALNAC4 STARD5 STX5 TBL2 TMED5 TMED7 TMEM214 TMEM39A TMEM50B TRAM1 TRIM2 TSPYL2 TXNDC15 UAP1 UBE2J1 ULBP2 USO1 WFS1 WIPI1 YIPF5 ZNF165

Column: 41598_2019_38528_MOESM2_ESM.xlsx-Gene_List_forGO-P15V
Caption: Supplementary Dataset For Figure 2
Genes (117): APRT ARL6IP4 ATF3 AURKAIP1 BCAS4 C1GALT1C1 C1orf56 CARHSP1 CCS CHCHD2 CIB1 CINP COA3 COMMD4 COMT COPE CORO1A COTL1 COX5B COX7B COXFA4 CST3 CYBA DCXR DDT DNAJC17 DNPH1 EEF1D EIF4EBP2 EIF6 ELP5 ETFB EXOSC5 GADD45GIP1 GALK1 GSTZ1 GTF2H4 H1-2 H1-3 H4C3 ICAM3 ID1 ISG15 KRT7 LAMTOR2 LGALS1 LSM2 LSM7 MDK MGMT MGP MIF MPV17 MRPL11 MRPL23 MRPL24 MRPS12 MRPS16 NDUFA1 NDUFA13 NDUFA2 NDUFA3 NDUFA7 NDUFB7 NDUFS5 NDUFS7 NDUFS8 NDUFV1 NME3 NOSIP NPC2 NUDT1 PDCD5 PFDN5 PFDN6 PIH1D1 PLEKHJ1 PMF1 PMVK POLR2F POLR2I POLR2L PPIH PSMB10 PSMB3 PSMB6 PYCARD RABAC1 RBX1 RELA REX1BD RNASEH2A RPL11 S100A13 S100A4 S100A6 SCAND1 SERPINB6 SF3B5 SIVA1 SLC25A11 SLIRP SSNA1 STX8 TBCB TFF3 TIMM17B TIMM8B TRAPPC2L TSPO TXN UQCR10 UQCRC1 VKORC1 YIPF3 ZNHIT1 ZNRD2

Column: 41598_2019_38528_MOESM2_ESM.xlsx-Gene_List_forGO-P16V
Caption: Supplementary Dataset For Figure 2
Genes (116): ABCF3 ACIN1 ACTN1 ADCY6 AKT1 ANXA1 ATP2A3 BAG6 BCR CAD CAPN15 CBS CBX4 CDC25B CEBPA CHD8 CHPF CIZ1 CTDNEP1 CTSD DCTN1 DHX38 DOP1B DVL3 DYNC1H1 EIF4G1 EIF5A EVL EXOC5 FLII FLNA FLNB FOXM1 FXR2 GANAB GBF1 GCN1 GDAP1 GNA13 GRINA GYS1 H1-10 H1-3 H2AC17 HELZ HGS ID1 IGFBP4 KCTD20 KIF3B LASP1 LDAF1 LIG1 LSR MAP7D1 MAT2A MAZ MBTPS2 METTL16 MGAT4B MTOR MUC1 MYO1C MYO1D NAA40 NBEAL2 NOC2L NUCB1 OBSL1 OGDH OVOL2 PARD6B PHKA2 PIEZO1 PIK3CB PKM PKN1 PLXNB2 PNPLA6 PPP6R1 PRKAB2 PRKDC PRPF8 PSENEN PTPA PTPRU RAB11FIP3 RBM38 RNF31 RNF40 RSAD1 SENP3 SERPINH1 SLC1A5 SLC25A10 SLC4A2 SPTAN1 ST14 STRN4 TAF13 TAF9B TBC1D10B TMPO TP53I11 TRIM28 TRMT2B TRRAP TUBB3 UBA1 UBTF ULK1 USP2 WBP2 ZNF253 ZNF282 ZNF592

Column: 41598_2019_38528_MOESM2_ESM.xlsx-Gene_List_forGO-P17V
Caption: Supplementary Dataset For Figure 2
Genes (116): ACKR3 ADNP ADNP2 AMD1 AMIGO2 AMOTL2 ANKRD49 ARID4B ARID5B ARMCX1 ARMCX5 ATF3 ATF7IP BAMBI BANP BCL10 CASP8AP2 CCNL1 CDCA4 CENPC CLDN4 CLK1 CLK2 CLK4 COIL CSTF1 DBF4 DKK1 DNAJB1 DUSP5 EFNA4 FAM193A FBXO5 FOXA1 GATA3 HAUS3 HILPDA HJURP HMGXB4 ID1 ID3 IER2 IMP3 IRX5 IST1 JMJD1C KANSL2 KIAA0232 LCMT2 MCL1 MED23 MED7 METTL18 MPHOSPH10 MSL2 MSX1 MYC NCK1 NUP153 OBI1 OSER1 OSR2 PELO PLEKHF2 PLK2 PPRC1 RANBP6 RBM15 RBM48 RBM4B RBM5 RBM7 RGCC RIF1 RIOK2 RLF RND3 RNF139 RPP38 RRP8 RSBN1 SCAF8 SERTAD3 SLC19A2 SLC38A2 SLC61A1 SNRK SNRNP35 SOX4 SOX9 TAF7 TGS1 TMOD3 TOB1 TOPORS TRIB1 TRIM13 TRIM32 TSC22D1 TSC22D2 TXNIP UGCG USPL1 ZBED5 ZBTB5 ZFAND5 ZMYM1 ZNF14 ZNF146 ZNF217 ZNF267 ZNF292 ZNF552 ZNF587 ZNF764 ZNF84

Column: 41598_2019_38528_MOESM2_ESM.xlsx-Gene_List_forGO-P18V
Caption: Supplementary Dataset For Figure 2
Genes (117): ABCB6 ABCC1 ABCC3 ABCC5 ABCG2 ABHD3 ABHD4 AKR1B1 AKR1C1 AKR1C2 AKR1C3 ALDH3A2 ARHGAP45 ASF1A B4GALNT1 BAG2 BCL11B BCL2L11 BRF2 CBR1 CBR3 CHST15 CLCF1 CUTC CYB5R1 CYP4F11 DCLRE1A DEPTOR DIP2C DNAJB4 DNTTIP2 DUSP5 DYRK2 FECH FLRT3 FOSL1 FTH1 FTL FZD7 G6PD GADD45A GCLC GCLM GDF15 GLA GPX2 GPX3 GSR GULP1 H3C4 HJURP HMOX1 HSPA12A HSPA1B HSPA6 IL15RA ITGA2 ITPKC KLHL21 LRP8 MACIR MAFG ME1 MLLT11 MPP3 MSRB1 NAP1L2 NAV2 NDRG1 NQO1 NQO2 NR1D2 NUP153 OSER1 OSGIN1 P2RY2 P2RY6 PELO PIM1 PIR RAP1GAP RGCC RGS16 RGS2 RGS20 RIGI RIT1 RNF24 ROM1 RWDD2A SCHIP1 SEL1L3 SGK1 SLC20A1 SLC29A3 SLC2A1 SLC38A6 SLC46A3 SLC48A1 SLC7A11 SPATS2 SPSB1 SQSTM1 STX3 STYK1 SYNM TENT5A TNFSF9 TRIB3 TSKU TUBA4A TXNIP TXNRD1 UBE2O ULK1 UNKL ZFAND5

Column: 41598_2019_38528_MOESM2_ESM.xlsx-Gene_List_forGO-P19V
Caption: Supplementary Dataset For Figure 2
Genes (117): AKAP12 APOLD1 ARHGAP11A ARHGAP19 ASPM AURKA AURKB BIRC5 BORA BRINP3 BUB1 BUB1B CABYR CCNA2 CCNB1 CCNB2 CCNE2 CCNF CDC20 CDC25B CDC25C CDC27 CDC6 CDCA3 CDCA8 CDK1 CDKN1A CDKN2C CDKN3 CENPA CENPE CENPF CENPI CEP55 CEP70 CIT CKAP2 CKAP5 CKS2 CNTRL DBF4 DDIT4 DLGAP5 DNAJB9 DNMT3B E2F5 ECT2 EPHA4 ERCC6L ESPL1 EXPH5 FAS FZD2 GADD45A GDF15 GPR87 GPSM2 GTSE1 H1-0 H1-10 H2AJ H3C8 H4C3 HJURP HMGB2 HMMR HSPA1B KIF11 KIF14 KIF15 KIF18A KIF20A KIF22 KIF23 KIF2C KIF4A KIFC1 LBR LY6D MAT2A MKI67 MXD3 NCAPD2 NCAPG NCAPH NDC80 NDE1 NEK2 NMU NUSAP1 PBK PIMREG PLK1 PNRC1 PRC1 PSRC1 PTTG1 RACGAP1 REEP4 SESN1 SHCBP1 SMC4 SMTN SPAG5 SPC25 SPDL1 SRGAP2 STIL TACC3 TAF5 TOP2A TPX2 TROAP TTK TUBD1 UBE2C ZNF165

Column: 41598_2019_38528_MOESM2_ESM.xlsx-Gene_List_forGO-P20V
Caption: Supplementary Dataset For Figure 2
Genes (117): ACTA2 ACTMAP AKR1C2 ALMS1 AMIGO2 ANKRD10 AOPEP APOLD1 APTX ARIH1 ATF2 ATF7IP BBOF1 C9orf40 CBR3 CCDC15 CCNG1 CCNG2 CCNL2 CDK9 CEBPA CHKB CLK3 CRNKL1 CYP27B1 DCAF10 DCAF17 DENND1A DENR DFFB DHRS1 EGLN1 EIF1AX FBXO3 FERRY3 FUT1 GDF15 GJA1 GNA12 H3C2 HEXIM1 HNRNPD HNRNPDL HNRNPH3 HOXB7 HOXC11 HS1BP3 ID1 IFIT1 IFRD1 INTS3 INTS6 IVNS1ABP KCTD13 KIFAP3 KLF11 KLHL24 LY6G5C MAFB MAT2A MGAT4A MSX1 MTR NALF2 NAMPT NFYB NR2C2 OAZ3 ODC1 OSGEPL1 PAFAH1B1 PANK2 PAQR3 PCF11 PPP1R10 PRKAA1 PRR3 RALGPS1 RBM39 RBM8A RCBTB1 RPS6KC1 SAMD4A SERPINI1 SGK1 SGSH SLC16A6 SP1 SRSF3 SRSF6 SRSF7 SRSF8 STRADA TANC2 TANK TASP1 TBC1D30 TDRD1 TMEM131L TMEM187 TMOD3 TRMT13 TRMT1L TSLIG2 TUBGCP4 TXNIP TYW1 UTP18 VCPKMT WDR5B ZBED8 ZCCHC10 ZGPAT ZIC1 ZMAT3 ZNF518A ZXDC

Column: 41598_2019_38528_MOESM2_ESM.xlsx-Gene_List_forGO-P21V
Caption: Supplementary Dataset For Figure 2
Genes (117): ABCC1 ADORA2B AHR AKR1C2 AKR1C3 ANXA1 AOX1 AP4M1 APBB2 APOBEC3B AQP3 ARNT2 ATP1B1 ATP2B1 ATP9A ATXN1 BATF BCL2L11 BDKRB2 BIRC3 BMERB1 C3orf52 CAPN2 CD44 CD59 CEACAM6 CEMIP CEMIP2 CGA CITED2 CSGALNACT1 DHRS3 DNAJC12 DOP1B DUSP4 F2RL1 FADS1 FBXO46 FGD6 GDF15 GEM HES1 HK2 ID1 ID2 IER3 IFNGR2 IGFBP3 IL4R IRS2 ISG20 ITCH ITGAV ITPR1 KCNN4 KIF3C KLF4 KYNU LAMA3 LIF LPGAT1 LRIG1 LXN MALL MAP3K8 MAST4 MERTK MLF1 MPZL2 MSX2 MTUS1 NAV2 NDRG1 NEU1 NFKB2 NOL6 NR4A1 OSGIN1 OVOL2 OXTR P2RY2 PALLD PAPSS2 PFKFB3 PGR PHLDA1 PLAUR PMP22 PRKAR2B PRKCD PTPRE RAB27B RASGRP1 RELB RHOF RPS6KA3 SAT1 SEMA3B SERPINA3 SLC16A6 SLC6A14 SMPDL3A SOCS2 SOX9 SPTSSA ST3GAL1 SVIL TFPI2 TLR2 TMPRSS3 TNFAIP3 TNFRSF11B TRIM2 TSPAN5 UBL3 UPP1 WWC3

Column: 41598_2019_38528_MOESM2_ESM.xlsx-Gene_List_forGO-P22V
Caption: Supplementary Dataset For Figure 2
Genes (117): ABHD3 ABHD4 ADCY7 AHSA1 ANKMY2 BAG2 BAG3 BMP4 BRF2 BST2 CA12 CACYBP CASP7 CHORDC1 CHRNA5 CLU CRYZ CSRP2 CYP1A1 CYP1B1 DHRS2 DIP2C DNAJA1 DNAJB1 DNAJB2 DNAJB4 DNAJB6 EGR1 EGR3 ENGASE FAM234B FKBP4 FXR1 FZD4 GEM GTF3C3 H3C4 HIBCH HIKESHI HSP90AA1 HSP90AB1 HSPA1A HSPA1B HSPA1L HSPA2 HSPA4 HSPA4L HSPA6 HSPA8 HSPB8 HSPE1 HSPH1 ID1 IER2 IER5 INHBE JMJD6 JUNB KLF10 KLK6 LMAN2L LRIF1 MBOAT7 MICB MID1IP1 MINPP1 MLLT11 MNT MOK MORC4 MPDZ MRPL18 MSX1 MYC NAP1L2 NFKBIA NKRF NUDC OSBPL1A OXTR P2RY2 P4HA2 PAQR4 PGF PLOD1 PPID PPME1 PRKCD PRKD2 RANGAP1 RBM23 RGS16 RGS2 SERPINH1 SGK1 SH3BGR SLBP SLC12A7 SLC5A3 SMAD7 SNAP23 SPR SQOR STIP1 SYNM SYTL2 TFRC TMEM97 TSC22D3 TSPYL4 ULBP2 ULK1 UNKL ZNF227 ZNF329 ZNF473 ZXDC

Column: 41598_2019_38528_MOESM2_ESM.xlsx-Gene_List_forGO-P23V
Caption: Supplementary Dataset For Figure 2
Genes (114): AAR2 ADM AFG2B AIRIM AMIGO2 ANKRD10 ARHGEF18 ARMCX1 ATF3 BDH2 BIRC5 BRINP3 BTN2A1 C2CD5 C8orf33 CDKN2AIP CDR2L CEP72 CLDN9 CLMN CRCP CSNK2A2 DBP DCP1A DCUN1D2 DDIT4 DKK1 DNAJB6 DNAJB9 EGR1 EGR3 ELOB ERCC8 ETV3 FAM13B FAM53C FASTKD5 GLB1L2 GRWD1 H2AC11 H2AJ H3C4 HJURP ID1 IFT22 IP6K1 IRF9 IVNS1ABP JMJD6 KCTD5 LMAN2L LRP8 LSG1 MAFF MAP1LC3B MAP3K14 MAP7D1 MAT2A MFAP3 MIEF1 MKKS MRPL49 NALF2 PEA15 PLK2 PPP3R1 PRKAB1 PRKRIP1 PRR15L PSPC1 RASSF1 RBM14 RBM38 RBM4 RETREG3 REXO4 RIOK3 RSL1D1 SCLY SLC25A38 SLC35F2 SMG5 SMG9 SNX11 TFB2M TFE3 TIMM22 TMEM222 TOR3A TRAF2 TRAPPC2 TRIM45 TRMT1 TRMT61A TXNL4B UBE2L3 UCP2 UFM1 UGCG UPF1 UPF2 UPF3B UQCC1 VCPKMT WDR45B YKT6 YPEL5 ZBED8 ZFAND3 ZNF134 ZNF263 ZNF329 ZNF468 ZNF544

Column: 41598_2019_38528_MOESM2_ESM.xlsx-Gene_List_forGO-P24V
Caption: Supplementary Dataset For Figure 2
Genes (114): ADM ADORA2B AMOT AOPEP ARHGAP10 ATF3 BAG4 BCL3 BRINP3 C1D CCL5 CCN1 CCNK CDK18 CDKN2AIP CGA CHMP6 CLDN6 CXADR CXCL10 DDIT4 DDX60 DNAJB1 DPF1 EFNA1 EPHA2 ERC1 ETAA1 EXTL2 FILIP1L FLRT3 FOS GABRB2 GADD45A GBP2 GDF15 GEM H1-2 H2AJ H2BC9 H3C4 H4C8 HERC5 HES1 HSPA6 ID1 ID2 IFI6 IFIH1 IFIT1 IFIT2 IFIT3 IFIT5 INHBE IRF1 IRF2 IRF9 ISG15 ISG20 JAK2 KAT2A KLF4 KRT7 LHX1 LILRB1 LRIG1 MAFF MAP3K6 MEX3D MOSPD3 MT1F MTMR12 NFIL3 NFKBIA NRBF2 NUAK2 OAS1 OASL OSM P4HA1 PCDHGA1 PLA2G4C PLCG2 PMAIP1 PNRC1 PPP2R2B PSPC1 RGS2 RIGI RND1 RPRM S100A8 SALL2 SERPINA3 SGCG SLC12A7 SLC2A6 SLC7A11 SMAD7 SMCO4 SMG9 SOX9 SPSB1 STBD1 TAGLN TAP1 TLR2 TNFAIP3 TRIM21 VASH2 YJU2 ZC3HAV1 ZNF124 ZNF253

Column: 41598_2019_38528_MOESM2_ESM.xlsx-Gene_List_forGO-P25V
Caption: Supplementary Dataset For Figure 2
Genes (113): ADAM18 AMELY ANKRD7 ANXA10 AQP9 ASB9 ATF3 BAG4 BDH2 BDNF CACNB4 CASQ1 CATSPERB CD200 CD33 CDX2 CFH CNTN5 COL15A1 CRYBG3 DAPP1 DDX51 DENND3 DNAI4 DPPA4 EFNB1 ESM1 F9 FCN3 FGF9 FHL3 FKBP10 GABRB1 GATM GC GDF1 GPR85 GPX2 GRIK4 HAL HAS2 HRH4 HSPA6 HTN1 IFT88 IL12A IL36G INHBC IRF2 ITGA2 ITGA9 ITGB1BP2 KCNJ12 KLRB1 LIN7A LIPG MAOB MAP3K7CL MATN3 MOGAT2 MT1G MUC2 MYO3A MYOT NCAN NOVA1 OR2J3 OTULINL PAX9 PCDHGA10 PDE5A PENK PIAS4 PILRB PKDREJ PLSCR4 PRDM14 PSG2 PSMB8 PTK6 REC8 RIC3 RPS6KC1 SAYSD1 SCAMP5 SCML2 SCRN3 SEC14L5 SLC13A1 SLC15A1 SLC18A3 SLC22A13 SLCO4C1 SLCO5A1 SLIT1 SRGN STAG3 TBX21 TGFBI TRAF6 TSPAN12 TTN WHR1 WNT7A XK YOD1 ZKSCAN3 ZNF165 ZNF208 ZNF253 ZNF44 ZNF528 ZNF665

Column: 41598_2019_38528_MOESM2_ESM.xlsx-Gene_List_forGO-P26V
Caption: Supplementary Dataset For Figure 2
Genes (116): ABHD3 ACKR3 ADARB1 AHNAK2 AKR1C3 AMIGO2 AOX1 ARHGAP19 ARL4C AVPI1 CAV1 CCND3 CCNE1 CEMIP2 CHCHD7 CHST12 CLDND1 CRISPLD2 CSRNP2 CYP26A1 DDIT4 DNAJC17 DSCAM EFNA4 ELOVL4 ENDOD1 FA2H FAM53C FGFR3 FSCN1 GCH1 GJA1 GPR87 GTF2IRD1 H1-0 H2AC11 H2AC8 H2BC21 HEXIM1 HLA-E HSPA2 HSPA6 ID1 IFRD1 IMPA1 INPP4B IRF7 ISCA1 KIF3A LMO2 MAFB MAFF MAPRE2 MEPCE METTL18 MICALL2 MICB MKNK1 MOSPD1 MSX1 NMT2 NRCAM NXF1 NXN OCEL1 OSTM1 PAQR3 PCTP PDP1 PGBD5 PIK3R1 PLAC8 PLAGL1 PLCG2 POLI PSCA PSG4 RAB40B RNF19B RPP25 S100A8 SERPINI1 SGCG SLC10A3 SLC35A5 SLC6A14 SLC6A8 SPAG1 SPATA2L STX12 STXBP1 SULF1 SYNM SYT1 TBC1D31 TENT5A TEX14 TGFB2 TMEM185B TNS3 TOR1B TP53I3 TPST2 TRAM2 TRIM36 TSKU TTPAL TUBB2A VAV3 VDR WDR47 ZCCHC24 ZFP36L1 ZMYND8 ZNF165 ZNF692

Column: 41598_2019_38528_MOESM2_ESM.xlsx-Gene_List_forGO-P27V
Caption: Supplementary Dataset For Figure 2
Genes (117): ACOX3 AHR AKAP1 ALDH1A3 ANXA1 BAMBI BATF BCL3 BDKRB2 BTG2 C3orf52 CA12 CALHM2 CAMK2N1 CASP9 CAV1 CAV2 CBLB CDH5 CLMN CNP CORO2A CRISPLD2 CSTA CYP1B1 CYP26A1 CYP26B1 DHRS3 DOP1B DTX4 DUSP5 DYRK2 EGR3 ELF3 EPAS1 EPB41L1 FAM174B FIRRM FOXO3 FZD5 GDF15 GDPD5 GPRC5A HHEX HOXA1 HOXA4 HOXA5 HOXB2 HOXC13 ID1 IGFBP3 IGFBP6 IRF1 ITCH KAT6B KLF6 KLHDC2 KLK6 LAMA3 LIMA1 LXN MAB21L4 METTL18 MID1IP1 MTUS1 MYBL1 NANS NAV2 NPL NR2F2 NRIP1 OPN3 P2RY2 PADI3 PBX1 PDGFA PEX11A PFKFB3 PHLDA1 PIK3R1 PLA2G10 PRKCD PRMT2IP PRR5 PTGES PTGS1 RAI14 RAP1GAP RGS16 RGS2 RHOB RIPK4 SCNN1A SELL SEMA3C SERPINA3 SGPP1 SIK1 SKAP2 SLC22A4 SLC22A5 SLC29A3 SLC35C1 SLC6A14 SMAD3 SOX9 ST3GAL4 ST6GALNAC2 TGFBI TMPRSS2 TMPRSS4 TNFAIP2 TNS3 TRIM2 TSC22D3 TSKU ZMIZ1

Column: 41598_2019_38528_MOESM2_ESM.xlsx-Gene_List_forGO-P28V
Caption: Supplementary Dataset For Figure 2
Genes (105): ABCB4 ACTL7A ADAM29 ADAP2 AHSP AKR1C2 APOBEC2 AQP8 BPIFA1 C8G CACNA1D CCDC7 CCL19 CCL25 CCL4 CD101 CD48 CEACAM5 CHP2 CNMD COLEC11 CPAP CRYBB2 CSH1 CSH2 CYP4F12 CYP4F8 CYTL1 DMP1 DNASE2B DPP6 DUSP7 ELAVL2 ERN2 FBP2 FMNL1 FOXC1 GABRP GFRA3 GID4 GK GLDC GPNMB GZMB HOXB1 HSD3B1 ICAM5 IFNA21 IL2 ITIH2 IZUMO4 JCHAIN KIF21B KIF5C KIR2DL3 KLHL25 KLK3 KRT5 MAPK10 MT1M MUC2 NAV3 NINJ2 NMRK2 NOX4 NTN1 NTRK1 OGDH OPN1SW OR2F1 OSM OVGP1 PCDH11Y PLA2G10 RASAL1 RBFOX1 RFX1 RNASE1 RPL10 S1PR5 SERHL2 SHCBP1L SIX5 SLC10A1 SLC28A1 SLC2A2 SLC6A20 SPRY4 SSTR2 STK25 TAS2R8 TBX3 TLR3 TM4SF4 TREML2 TRPC4AP UGT2B4 USP2 WT1 ZIM2 ZNF264 ZNF287 ZNF592 ZNF80 ZNRF4

Column: 41598_2019_38528_MOESM2_ESM.xlsx-Gene_List_forGO-P29V
Caption: Supplementary Dataset For Figure 2
Genes (114): AKAP11 ANXA1 AP1AR ARFGEF1 ARFIP1 ARHGAP11A ARHGAP5 ASAP1 ATF2 B3GNT2 CANX CAPZA2 CASK CBFB CCNJ CDC37L1 CLDND1 CLIC4 CMPK1 COBLL1 COPE CUL4B CWF19L1 DCTN4 DDX3X DNAJC22 EIF4E EML4 EXOC5 FEM1C FKBP5 FZD6 G3BP2 GALNT4 GNA13 GOLT1B GPD2 GSR GUF1 HMG20A HNRNPCL1 HNRNPH1 HSPA6 ID2 ITGA6 KCTD3 LIMD1 LMAN1 LMNB1 LPGAT1 MAN1A1 MAP3K2 MAP3K7 MOCS3 MSL2 NCBP1 NCOA2 NFRKB NMD3 NNT OPA1 OSMR OXSR1 PAK2 PPP3R1 PPP4R3A PREPL PRKAR1A PRKAR2B PRKDC PTBP3 PTPN11 ROCK2 S100A8 SCARB2 SCYL2 SEC23IP SGPP1 SHOC2 SKIL SKP2 SLC39A9 SMAD4 SMU1 SNAP23 SREK1 SRPK1 STX17 STX7 SUPT16H TAB2 TAF9B TBC1D4 TBK1 TBL1XR1 TET3 TGIF1 THRAP3 TLK1 TMED2 TMOD3 TMPO TOPORS TUBGCP5 UBA6 UBE4B VPS13C ZBTB6 ZDHHC13 ZFC3H1 ZIC1 ZNF286A ZNF451 ZNF654

Column: 41598_2019_38528_MOESM2_ESM.xlsx-Gene_List_forGO-P30V
Caption: Supplementary Dataset For Figure 2
Genes (115): ADIRF AHCTF1 AMOTL2 ANP32A AQR ASCC2 ATP5IF1 ATP6V1F AUP1 C1D CASP7 CEBPZ CHCHD3 CNIH4 CRABP1 CSNK2A2 CYP51A1 DCLRE1C DHRS3 DNAJC2 DNTTIP2 ECD ECH1 EDEM2 EDF1 EIF3M EIF5A EIF5B EXOC5 EXOSC10 FIP1L1 FKBP3 GNL2 GPRASP3 H2BC9 HDAC1 HDAC2 HNRNPA2B1 HOXC13 HSD17B4 HSPE1 IFRD1 IFT57 IFT74 IK IL17RB ING2 ITGA10 LACTB2 LYPD3 LYZ MAN2B2 MANEA MAPK12 MAT2A MED28 MEX3D MPHOSPH10 MRPS15 MT1F MYC NCAPG NCS1 NFKBIA NOL7 NOP56 OFD1 P4HA1 PDIA3 PEX11A PHIP PITPNC1 PLA2G10 POLH POLR2J PRCC PRDX2 PTK6 PTMS QSER1 RAB40C RABEP1 RAC2 RALA RALGAPA1 RAP1A RPGR RPL14 RPL4 RPL5 RPS6KC1 SAP30L SART1 SDHB SERPINA3 SETMAR SLC16A6 SLC25A11 SLC35E1 SLC61A1 SMIM10L1 SPATA2L SPATA7 SSB SSBP1 STN1 TAF9B TERF1 THAP4 TMEM38B TMPO TOP1 TRAPPC2 VAMP8 ZFHX3

Column: 41598_2019_38528_MOESM2_ESM.xlsx-Gene_List_forGO-P31V
Caption: Supplementary Dataset For Figure 2
Genes (117): ACKR3 ADCY9 AKAP12 AOPEP ARID5B ARTN ATF3 B3GALNT1 BRINP2 BTG2 CA12 CA2 CAP2 CBFA2T3 CCND1 CISH CITED2 CPM CREB3L2 CUEDC1 CXADR CXCL12 CYP26A1 DCPH1 DDIT4 DKK1 DSCAM EEIG1 EGR3 EPS15L1 ESR1 FHL2 FJX1 FLRT3 FOXC1 FRMD8 GADD45B GATA4 GFRA1 GJA1 GNL3 GREB1 HSPB8 HTR1E ID1 ID2 IER3 IFIT1 IGFBP4 INHBB INPP4B IRS1 IRS2 ITGA2 ITPK1 KIR2DL3 LMCD1 LYN MAFB MAP6D1 MED13L MICB MMD MPPED2 MREG MSX2 MYB MYBL1 MYC NAV2 NFKBIA NMRK1 NPY1R NPY5R NRIP1 PDCD4 PDGFB PEX11A PGCKA1 PIK3R1 PLAC8 PTK6 RAB17 RAI14 RAMP1 RAPGEFL1 RARA RASGRP1 RBBP8 RCL1 RESF1 RHOBTB1 SCNN1A SDAD1 SGK1 SIAH2 SKIL SLC19A2 SLC6A14 SMAD7 SPDEF STARD13 STC2 SULF1 TFAP2C TGIF2 THBS1 TNS3 TPBG TSKU TUBB2A UGCG WWP1 XBP1 XRCC3 YIPF6 ZNF239

Column: 41598_2019_38528_MOESM2_ESM.xlsx-Gene_List_forGO-P32V
Caption: Supplementary Dataset For Figure 2
Genes (116): ACYP2 AHNAK2 AKAP12 AP5S1 ASH2L ASPSCR1 ATF7IP2 BCL7B BNIP1 BRAF CCNE1 CDC7 CGGBP1 CHTOP COQ7 CORO1A CYB561D2 CYP20A1 DCTN4 DNM1 DNMBP ECHDC3 EFNA3 EGR3 ENO2 ENOX2 ERMAP EXOSC10 FAM184A GABPA GLMN GPRASP1 GTPBP8 HEATR6 HIRIP3 HMOX1 HSPA12A ID1 ING3 INTS7 IRF7 KAT5 KCNMB4 KEAP1 LANCL2 LUC7L2 LY6G5C MBD3 MEPCE METTL1 MICB MLLT11 MLST8 MTMR11 NBN NFYC NHEJ1 NME6 NUBP1 NUDT15 PBRM1 PCTP PCYOX1L POLR3B PPM1E PPP1R26 PRDM10 PSG4 RAB29 RAB32 RABGGTA RABIF RBM23 REEP1 RIMS3 RNF220 SARS2 SERPINB1 SGF29 SLC16A6 SLC35A5 SMAD4 SMARCB1 SMIM7 SNUPN SNX15 SREK1 SRRD SRSF6 STRADA STXBP3 TDRD1 TGFBI THG1L THOC6 TMED1 TMEM106B TMEM39B TMEM53 TMEM87A TRIM13 TRMO TTC33 UBXN8 USE1 VAV3 WARS2 WDR13 YEATS4 YJU2 ZMAT3 ZNF14 ZNF33B ZNF44 ZNF652 ZSCAN5A

Column: 41598_2019_38528_MOESM2_ESM.xlsx-Gene_List_forGO-P33V
Caption: Supplementary Dataset For Figure 2
Genes (114): ABHD17B ACP2 ACSS3 ADAM15 AKT2 ALDH3B2 ANP32A AQP3 ARRB1 ASPSCR1 ATP6V1A BSG BUB1 CAMTA1 CAPRIN1 CBX2 CDH1 CDV3 CENPI CGA CHM CLIC4 CLMN COPA DAPK3 DDX3X DDX51 DHX9 DLST DVL3 EIF5A EML4 ESR1 EXOC5 FHOD1 FICD FKBP5 FNTB FUS FUZ G6PD GDAP1 GLYR1 GNA13 GPD2 GTF2H4 GTF2I HNRNPL HP1BP3 IFI6 KCTD20 KIF22 KIFC1 KITLG LIMA1 MAFF MAPK14 MAT2A MBTPS2 MCL1 MCOLN1 METTL16 MEX3D MUC1 NEK2 NFYA NLK NPM3 OSMR PFDN6 PIK3CB PKP3 PPP3R1 PPP5C PRIM2 PRPF19 PRPF6 R3HCC1L RAB35 RABEP1 RARG RBBP9 RELA RIPK1 RNF146 RRM1 SCARB2 SCYL2 SGPP1 SH3GLB2 SHMT1 SLC16A3 SLC35D1 SLC35E2B SLC39A1 SLC39A7 SMG9 SORT1 SP1 SRRM1 STIP1 SYTL2 TAF9B TMED9 TMEM259 TRAF4 TRIM25 TRMT2B TXLNG UBE2H USP2 VARS1 WDR4 ZNF286A

Column: 41598_2019_38528_MOESM2_ESM.xlsx-Gene_List_forGO-P34V
Caption: Supplementary Dataset For Figure 2
Genes (117): ACTB ALDH18A1 AP1S1 ARF1 ARPC4 ASAP1 ATF5 ATP6V1F AURKB BAHCC1 BMP5 BRIP1 BSG C1orf56 CAPRIN1 CBX4 CDC37 CDK2AP2 CDK9 CHRNA5 CLDN3 CLIC3 CLN3 CRIP2 CRK CYBA DBNDD1 DDA1 DDX51 DPM2 DVL3 EIF5A GDE1 GET3 GLRX3 GNB2 GPHN GPX3 GSTM4 H1-3 HIRA HLA-B HPCAL1 HSPB8 ID1 ID2 IFIT1 IL10RB KDELR1 KLF6 LSM14B MAFF MAN2A1 MARK2 MAZ MCM4 MFAP2 MGAT4B MPDU1 P2RX4 PA2G4 PDZRN3 PGD PICALM PLD3 PLK1 PLP2 PLPP2 POGK PRKCD PRKDC PSENEN PSMC3 PTMS RAB1B RAB5C RABAC1 RDX RELA RHOC RNFT1 SCYL2 SELENOT SF3B4 SH3BGRL3 SH3GLB2 SKA1 SLC25A1 SLC35H1 SMG9 SPRY4 ST6GALNAC4 STAT3 STIP1 STX10 SYNGR2 SYTL2 TAGLN2 TDRD1 TLK2 TM7SF2 TMED2 TNFRSF12A TOMM22 TP53 TRMT2B TTPAL TUBD1 TXNIP UBE2M USP21 USP34 VAMP3 VWA1 YIPF5 ZFYVE21 ZNF124

Column: 41598_2019_38528_MOESM2_ESM.xlsx-Gene_List_forGO-P35V
Caption: Supplementary Dataset For Figure 2
Genes (114): ACTA2 ALG13 ANGEL2 ANKEF1 ANKRA2 APOLD1 ARMCX5 ATP1B1 BACE1 BBS1 BORCS8 CARD8 CBY1 CCNG2 CDK12 CDKL3 CEP68 CGGBP1 CHKA CSTF3 DCAF10 DDIT3 DIDO1 DRC9 DYNC2LI1 ECHDC3 ELK4 ERCC4 F8 FAN1 GGPS1 GJA1 GPR19 GPR37 H2BC5 H3C4 HMGCL HNRNPDL HSPA6 IFIH1 IFT88 KCTD13 KIFAP3 KLHL27 KRCC1 LGALSL LIAS MALT1 MED21 MEX3D MSH5 MUTYH MYBL1 MYO19 NMRK1 NUDT6 NUP42 OGFRL1 OXLD1 P4HTM PAN2 PAQR6 PCF11 PCYOX1L PIGV PIP5K1A PKD2 PLA2G4C PLEKHO1 PLPBP PMS1 PPP1R10 PRR3 PTER RBBP6 RBM14 RSL1D1 RXYLT1 SATB2 SERPINI1 SGK3 SH3BGR SLC16A6 SLC2A10 SLC33A1 SMARCAL1 SRR STK17B TANK TAP1 TECPR2 TERF2 THAP10 THNSL1 TMEM187 TMOD3 TRIM66 TRMT11 TRMT1L TRMT2B TSC1 TTC23 TXNIP VAV3 VRK3 WDR4 WDR73 XRCC4 YTHDC1 ZNF165 ZNF23 ZNF248 ZNF26 ZNF862
